Paper: PMC8957388
Gene lists read by software from the paper's tables and supplementary files (Rummagene). Names were converted to human gene symbols, whatever the organism studied; row order is not kept.

Column: NIHMS1739905-supplement-Supplementary_Tables_S1-S6.xlsx-Table_S2-Gene
Caption: cancer patients diagnosed with one of 55 broad cancer types and 413 histological subtypes (**Supplementary Table 1**)
Genes (410): NBN, ERCC4, BBC3, TSC1, IGF1R, FLCN, MYD88, KDM5A, PRKAR1A, ANKRD11, PAK5, ROS1, JAK1, GRIN2A, PDCD1, SOX2, CCND3, RAD51D, RICTOR, IGF2, AURKB, MSH2, FANCC, AURKA, SMAD4, NCOR1, PIK3CA, NOTCH2, LATS2, FGF3, PARP1, TCF3, RARA, INHA, NPM1, IRS1, CHEK2, RB1, CTLA4, DNMT3A, H3C13, MED12, PIK3R1, RIT1, TOP1, MDM2, DOT1L, FOXO1, BCOR, MPL, CXCR4, KDR, JAK2, PIM1, NOTCH3, POLD1, APC, E2F3, MALT1, RPS6KA4, SETD2, GNAQ, TENT5C, MAP2K1, MDC1, LMO1, BIRC3, DICER1, KRAS, NF1, EPHB1, ERBB2, BCL2L11, IL7R, B2M, ZFHX3, CDC73, TET2, FGFR2, CDK6, IL10, H2BC5, MRE11, EIF4A2, CBFB, FGFR4, MDM4, H1-2, CD274, PHOX2B, MAP3K13, CDK8, AXIN1, IRF4, NTRK1, CBL, CD79A, CHEK1, FOXL2, SMARCA4, PIK3CB, PIK3C2G, TNFRSF14, SF3B1, TSHR, CDKN2C, DNMT1, XPO1, PTPN11, PMAIP1, TNFAIP3, MYCN, CD276, STAT5A, H3C12, RPTOR, MAPK1, CCNE1, H3C3, KMT2D, INPP4B, PRKN, TBX3, TRAF7, BAP1, AR, JUN, NFKBIA, TSC2, EPHA3, BCL2L1, RUNX1, SMARCB1, ERG, SYK, TCF7L2, CCND2, ARAF, PPM1D, CD79B, HGF, FYN, ERRFI1, MCL1, ATR, PDGFRA, GLI1, MYOD1, PTCH1, CDKN1A, NTRK3, PTEN, AMER1, IGF1, NKX3-1, NCOA3, H3C2, CENPA, FBXW7, PLCG2, DCUN1D1, ALK, VHL, ASXL1, CRKL, PMS1, GNAS, EPCAM, CSF1R, FGF4, ERCC3, RET, SRSF2, ARID5B, STAG2, CTCF, TP53, DNMT3B, KEAP1, PAK1, EED, U2AF1, SDHB, PDPK1, CEBPA, ACVR1, XRCC2, CALR, SDHA, STK40, TMPRSS2, MAP2K2, NRAS, EGFL7, MGA, ABL1, PRDM1, MYC, REL, AKT1, CDKN2B, BRCA2, MUTYH, MAP3K1, MAP3K14, CIC, DAXX, CDH1, PALB2, RAD51B, INPP4A, MST1, SMAD3, PTPRT, BARD1, BRD4, TET1, SMO, ERCC2, SPEN, MSH6, BCL6, DDR2, HNF1A, SOX17, NOTCH4, SUFU, ID3, CDK4, SUZ12, BTK, RNF43, NSD1, PMS2, RHOA, RAD54L, ERCC5, TERT, PTPRS, RAC1, IKBKE, RAD51, AXL, TGFBR1, RBM10, BRAF, CASP8, NTRK2, POLE, RAD50, CUL3, ABRAXAS1, YES1, CRLF2, ICOSLG, SDHC, CDKN2A, PDGFRB, GATA3, ARID1B, ASXL2, VTCN1, AKT3, AKT2, STK11, SDHAF2, LATS1, FOXP1, PBRM1, ETV6, SH2D1A, PIK3R3, NF2, RASA1, TGFBR2, NOTCH1, H3C6, CDK12, SHQ1, PIK3CG, FAT1, PIK3R2, PPP2R1A, FGFR1, H3C14, GREM1, KDM6A, SRC, NEGR1, TMEM127, SH2B3, MEF2B, KIT, COP1, GNA11, ATRX, YAP1, HLA-A, PTPRD, FGF19, GATA1, DNAJB1, ERBB4, BRCA1, RYBP, CREBBP, VEGFA, IKZF1, RAD52, PGR, NFE2L2, KDM5C, FUBP1, MEN1, KLF4, FH, INHBA, SMAD2, MITF, STAT3, ELOC, DIS3, RPS6KB2, FLT4, KMT2A, FLT3, EPHA5, PIK3CD, MLH1, H3-3A, ERBB3, SOCS1, MTOR, MET, ETV1, GSK3B, GATA2, ARID2, SOX9, FOXA1, HRAS, BCL10, RAB35, XIAP, SDHD, FLT1, EIF4E, IRS2, ALOX12B, RAF1, EZH2, GPS2, H3C8, PLK2, INSR, MAX, EIF1AX, ZRSR2, CDKN1B, EGFR, FGFR3, NKX2-1, JAK3, BCL2, RECQL4, IDH2, CCND1, TP63, ATM, BLM, RAD21, NUP93, PPP6C, SPOP, H3C1, STAT5B, PAX5, EPHA7, MYCL, H3C7, RHEB, EP300, H3C4, H3C11, MST1R, BMPR1A, CTNNB1, WT1, MAPK3, BRIP1, MAP2K4, CSF3R, H3C10, AXIN2, H3-5, SMARCD1, ESR1, ARID1A, TRAF2, FANCA, CARD11, PIK3C3, IFNGR1, KMT2C, HOXB13, PNRC1, IDH1, H3-3B, H3-4, RAD51C

Column: NIHMS1739905-supplement-Supplementary_Tables_S1-S6.xlsx-Table_S4-Gene
Caption: cancer patients diagnosed with one of 55 broad cancer types and 413 histological subtypes (**Supplementary Table 1**)
Genes (183): H3C10, TET1, NKX3-1, FLCN, MAP3K13, EGFL7, CREBBP, FANCC, MDC1, PDCD1, STAG2, H3-4, FBXW7, ZFHX3, NBN, NF1, TP53, CASP8, ERRFI1, AXIN2, KDM6A, COP1, TSC1, RAD51D, KMT2A, ERCC2, RUNX1, BLM, ABRAXAS1, TSC2, SDHB, VHL, KMT2C, PIK3R3, NOTCH4, PLK2, H3C1, MITF, ASXL1, ARID5B, ARID1A, PALB2, H3C7, BCL10, KEAP1, MRE11, EED, MSH2, CDKN2B, PMAIP1, EIF4A2, NOTCH1, ARID1B, NSD1, TGFBR2, SUFU, MET, SPOP, FUBP1, SMAD3, BMPR1A, KLF4, PTPRT, LATS1, BRCA1, BRCA2, MUTYH, MST1, TGFBR1, BCL2L11, RNF43, IKZF1, APC, PGR, ARID2, PBRM1, PTPRS, DNAJB1, ERCC3, RECQL4, CDC73, HNF1A, KDM5C, NCOR1, PAX5, CDKN2A, CD274, GPS2, PIK3C2G, RB1, CIC, TNFRSF14, RASA1, SH2B3, FGFR2, H3C2, ERCC4, MAP3K1, LATS2, RAD51C, MSH6, NUP93, PTEN, RAD21, PRKN, SHQ1, PRDM1, TSHR, HOXB13, BRIP1, PPP2R1A, SDHD, BBC3, ALOX12B, DNMT3B, DNMT3A, RAD50, PMS2, RAD54L, STK11, MEN1, SMARCA4, TOP1, IFNGR1, TCF7L2, NOTCH3, INPP4B, SDHA, AMER1, JAK3, CDKN1A, CSF1R, MLH1, FOXP1, H3C4, DIS3, ERCC5, H1-2, FANCA, ATM, RAD52, FAT1, CBL, SUZ12, RET, AXIN1, VTCN1, RAD51B, INSR, CTCF, SMARCB1, TET2, TBX3, PMS1, YES1, CHEK1, CUL3, PTPRD, SDHAF2, XRCC2, FH, PTCH1, ATR, H3-5, SETD2, BARD1, CHEK2, SDHC, RPS6KB2, TMEM127, PIK3R1, EPCAM, MGA, DICER1, KIT, BAP1, KMT2D, INPP4A, CDH1, ROS1, MAPK3, ASXL2, EPHA3

Column: NIHMS1739905-supplement-Supplementary_Tables_S1-S6.xlsx-Table_S5-Hugo_Symbol; NIHMS1739905-supplement-Supplementary_Tables_S1-S6.xlsx-Table_S6-Hugo_Symbol
Caption: cancer patients diagnosed with one of 55 broad cancer types and 413 histological subtypes (**Supplementary Table 1**)
Genes (172): CIC, ASXL2, MET, CDKN2A, RNF43, PTPRD, ERCC5, CTCF, FBXW7, TSC1, KMT2A, RUNX1, NOTCH3, EGFL7, H1-2, PPP2R1A, RB1, ARID2, SH2B3, PAX5, SMARCA4, CSF1R, H3C10, PIK3R3, FGFR2, LATS1, ARID1B, NKX3-1, PMS1, NSD1, ASXL1, AXIN2, SETD2, H3C7, MAP3K1, H3-5, RAD54L, PRKN, BARD1, GPS2, BBC3, FUBP1, KEAP1, ARID1A, ARID5B, VHL, DICER1, BMPR1A, PDCD1, EPCAM, CREBBP, SHQ1, PALB2, CHEK1, NUP93, RECQL4, DNAJB1, ZFHX3, ATR, AXIN1, FANCA, BAP1, APC, RAD51D, HNF1A, BCL10, IKZF1, TET1, SMARCB1, DNMT3B, CUL3, EPHA3, MSH6, RAD51B, CDC73, H3C4, PRDM1, TGFBR2, PIK3R1, RPS6KB2, AMER1, JAK3, ATM, ABRAXAS1, PMS2, FAT1, ERCC3, RAD52, LATS2, CD274, FH, TCF7L2, TET2, NF1, CDKN1A, NBN, MAP3K13, FOXP1, MUTYH, PTPRT, MST1, SDHAF2, MAPK3, CASP8, TSHR, PBRM1, MGA, CDH1, PIK3C2G, MEN1, RAD50, MRE11, KIT, FLCN, KDM5C, NOTCH1, SDHB, H3-4, MSH2, CHEK2, DIS3, ERCC4, FANCC, TNFRSF14, IFNGR1, TGFBR1, MDC1, SUZ12, STAG2, PTPRS, CBL, NOTCH4, INSR, H3C1, TBX3, H3C2, TP53, SMAD3, BRCA2, ERCC2, SPOP, SDHC, XRCC2, KLF4, BRIP1, STK11, ALOX12B, NCOR1, SDHD, MITF, ROS1, HOXB13, COP1, RAD51C, KMT2C, BCL2L11, MLH1, INPP4A, KMT2D, SDHA, RET, PTEN, SUFU, BLM, RASA1, ERRFI1, TMEM127, BRCA1, TSC2, PLK2, PTCH1, DNMT3A
